Gene lists read by software from the paper's tables and supplementary files (Rummagene). Names were converted to human gene symbols, whatever the organism studied; row order is not kept.

Genes (6): APOA4, C4BPB, CXCL12, ECRG4, FBN2, LBP
Column: DataSheet_1.docx-1-Gene
Caption: and 147 downregulated proteins, which added up to 496 proteins in OAPS vs. TAPS (**Supplementary Table 1**)  Click here for additional data file

Genes (10): C8G, CELA2A, CXCL12, MMP3, MT-CO2, PDGFRA, PROZ, RNASE4, SMOC2, ZG16B
Column: DataSheet_1.docx-2-Gene
Caption: and 147 downregulated proteins, which added up to 496 proteins in OAPS vs. TAPS (**Supplementary Table 1**)  Click here for additional data file

Genes (9): ACE, CELA2A, CLPS, IL7R, MMP3, PDGFB, PDGFRA, PILRA, PPBP
Column: DataSheet_1.docx-3-Gene
Caption: and 147 downregulated proteins, which added up to 496 proteins in OAPS vs. TAPS (**Supplementary Table 1**)  Click here for additional data file

Paper: PMC8416615
